Gene lists read by software from the paper's tables and supplementary files (Rummagene). Names were converted to human gene symbols, whatever the organism studied; row order is not kept.

Genes (97): GATA2 PTCH1 CDC73 PTEN FANCE XPC ADH7 PMS1 TSHR PRF1 PLCL2 PALB2 PRKAR1A SDHD FANCL GPC3 DIS3L2 TSC1 FARP2 CROT ERCC3 FANCI FANCD2 FH MLH1 BLM CYLD NF1 MYNN FANCC DICER1 ERCC2 CDKN2A BRIP1 SMAD4 MSH2 SYN3 XPA EPCAM RHBDF2 WRN CDK4 ULK4 MSH6 NBN MEN1 IL13 FANCB ERCC5 NSD1 MPL RECQL4 MC1R MET MLPH PMS2 PRDM2 ADH1B TP53 RB1 DDB2 SUFU EGFR LMO1 EXT1 ERCC4 FANCG SDHAF2 DCAKD FLCN SDHB PPP2R3B EXT2 ALK CDH1 RAD51D RET STK11 NF2 CCHCR1 MUTYH HELQ AIP ATM BUB1B BRCA2 CHRNA3 HNF1A ADH1C HRAS SDHC BRCA1 APC WT1 FANCA TCN2 SLX4
Column: 13256_2020_2451_MOESM1_ESM.xlsx-SPC34-Gene; 13256_2020_2451_MOESM1_ESM.xlsx-SPC34-ENSEMBL_ID
Caption: which includes approximately four thousand 80-mer probes targeting a total 255-kb region spanning > **1**  Additional file 1: TruSight Cancer Next-Generation Sequencing raw data

Genes (99): MLH1 SDHB CDKN2A MUTYH SLX4 CYLD FARP2 HRAS PLCL2 NF1 HELQ EPCAM IL13 MEN1 MSMB BRCA2 PTEN FANCA EXT1 ERCC3 SMAD4 CDH1 FANCL SDHAF2 CCHCR1 LMO1 PSCA TCN2 CROT ULK4 WT1 AIP TP53 FANCG SDHC DIS3L2 MSH2 PRKAR1A STK11 BUB1B CDKN1C BMPR1A CDK4 HNF1A GATA5 SUFU PALB2 NBN XPC FLCN GPC3 ALK KIT RET MLPH RHBDF2 PTCH1 TSC1 ADH1B DICER1 MET RAD51D FANCB MYNN PPP2R3B FANCC ATM FGFRL1 TSHR EGFR RB1 DDB2 BLM ERCC4 EXT2 ERCC5 NF2 PRDM2 XPA CDC73 NSD1 MPL SDHD DCAKD APC MC1R PMS1 SYN3 PMS2 ERCC2 BRIP1 PRF1 WRN FANCE MSH6 RECQL4 ADH1C GATA2 FANCI
Column: 13256_2020_2451_MOESM1_ESM.xlsx-SPC35-Gene
Caption: which includes approximately four thousand 80-mer probes targeting a total 255-kb region spanning > **1**  Additional file 1: TruSight Cancer Next-Generation Sequencing raw data

Genes (98): RET WRN BRIP1 PMS2 MSH6 ATM EXT1 NF1 ADH1C XPA ERCC2 SYN3 PRF1 PALB2 EGFR MPL SUFU HELQ LMO1 MSMB RAD51D APC FANCI SDHB CYLD MLPH EXT2 XPC IL13 TSHR ERCC4 SLX4 MLH1 FANCC CDH1 SDHC BRCA2 HRAS DDB2 ULK4 NBN PSCA MUTYH CROT FANCB BUB1B PRKAR1A MSH2 PRDM2 TCN2 CCHCR1 FANCL DIS3L2 TSC1 PTEN MET FARP2 PMS1 SDHD GATA5 MYNN TP53 WT1 SDHAF2 RHBDF2 FLCN NSD1 FANCA SMAD4 HNF1A STK11 ADH1B BLM FANCG AIP ALK RB1 PPP2R3B FGFRL1 BMPR1A ERCC3 RECQL4 ERCC5 EPCAM CDC73 GATA2 PTCH1 DICER1 PLCL2 MEN1 DCAKD FANCE GPC3 CDKN2A CDK4 KIT MC1R NF2
Column: 13256_2020_2451_MOESM1_ESM.xlsx-SPC35-ENSEMBL_ID
Caption: which includes approximately four thousand 80-mer probes targeting a total 255-kb region spanning > **1**  Additional file 1: TruSight Cancer Next-Generation Sequencing raw data

Genes (94): BLM FANCL ADH1B ERCC4 PSCA MLPH PPP2R3B DICER1 RAD51D ADH1C EXT1 MSH6 RECQL4 TSC1 NSD1 CDK4 FLCN XPC PLCL2 ERCC5 SDHC PTCH1 TP53 PMS1 BRCA2 BUB1B MEN1 PMS2 ERCC2 MLH1 FANCI MSMB NF2 TCN2 CDC73 RHBDF2 FANCG SYN3 TSHR HNF1A ATM WRN PRKAR1A SDHB NBN SDHD GATA5 ADH7 DDB2 SMAD4 WT1 SLX4 DCAKD PTEN FANCB MYNN CROT MUTYH BRCA1 SUFU MSH2 BRIP1 EXT2 CCHCR1 IL13 KIT PALB2 LMO1 EGFR PRF1 CDKN2B CDH1 CDKN2A ALK RET MET RB1 ULK4 NF1 DIS3L2 HELQ SBDS CYLD RGS17 FANCM FANCE AIP SDHAF2 APC FANCA XPA HRAS FANCD2 EPCAM
Column: 13256_2020_2451_MOESM1_ESM.xlsx-SPC36-Gene; 13256_2020_2451_MOESM1_ESM.xlsx-SPC36-ENSEMBL_ID
Caption: which includes approximately four thousand 80-mer probes targeting a total 255-kb region spanning > **1**  Additional file 1: TruSight Cancer Next-Generation Sequencing raw data

Genes (12): EGFR MC1R RET CDK4 ALK ADH1C CHRNA3 IL13 TSHR MET MPL EPCAM
Column: 13256_2020_2451_MOESM3_ESM.xlsx-Sheet_1-Unnamed_1
Caption: 194 genetic alterations; the patient presented more variants than her sibling and her cousin (**3**)  Additional file 3: Nonspecific drugs for anaplastic astrocytoma

Paper: PMC7457761
